Paper: PMC9035582
Gene lists read by software from the paper's tables and supplementary files (Rummagene). Names were converted to human gene symbols, whatever the organism studied; row order is not kept.

Column: HEP4-6-995-s002.docx-4-Protein
Caption: Data on protein expression are submitted as **Supporting Material**  Table S2‐S6  Click here for additional data file
Genes (5): SEMA6B FRZB BMX COMMD7 VCAM1
